Paper: PMC11497288
Gene lists read by software from the paper's tables and supplementary files (Rummagene). Names were converted to human gene symbols, whatever the organism studied; row order is not kept.

Column: ALZ-19-2560-s005.docx-2-Primer
Genes (11): GAPDH, KCP, RPLP1, EN2, CCR9, TM4SF1, ITPR1, GAD2, SNAP25, SYT1, RRAS
